Paper: PMC5655993
Gene lists read by software from the paper's tables and supplementary files (Rummagene). Names were converted to human gene symbols, whatever the organism studied; row order is not kept.

Column: v1.xml-Table_1-Classification_of_CMS
Genes (7): AGRN CHAT CHRND CHRNE COLQ MUSK MYO9A
